Paper: PMC10829252
Gene lists read by software from the paper's tables and supplementary files (Rummagene). Names were converted to human gene symbols, whatever the organism studied; row order is not kept.

Column: 13068_2024_2466_MOESM1_ESM.pdf-0-C1
Genes (11): C12orf57, C9, C3, C7, C2, C5, BBS9, PLAC8, C6, C4A, SUPT20H
